Paper: PMC11911578
Gene lists read by software from the paper's tables and supplementary files (Rummagene). Names were converted to human gene symbols, whatever the organism studied; row order is not kept.

Column: EHF2-12-1358.nxml-Table_1-Gene
Genes (5): ACSL4, FTH1, GPX4, SLC40A1, SLC7A11
